Source: Rummagene, which extracts columns of genes from supplementary tables. Genes are given as human symbols even where the study used another organism, and not in the table's order.

Genes (951): AASDHPPT, ABAT, ABCA3, ABCA5, ABCC3, ABCG1, ABHD5, ACADM, ACER2, ACHE, ACKR3, ACTA2, ADAMTS1, ADAMTS10, ADAMTS17, ADAMTS3, ADAMTS6, ADAMTS9, ADAMTSL4, ADAMTSL5, ADAT1, ADCK1, ADCY6, ADGRG1, ADGRL4, ADPRH, ADRB2, AFAP1L2, AFF3, AHCYL2, AK5, AKAP5, ALAD, ALDH1L2, ALG2, ALKBH8, ALOX5, ALPP, ALS2CL, AMOT, AMOTL1, AMZ2, ANGEL2, ANGPTL2, ANK1, ANK2, ANKFY1, ANKRA2, ANKRD44, ANKRD46, ANKRD6, ANO8, ANOS1, AQP3, AR, ARB2A, ARHGAP19, ARHGAP24, ARHGAP27, ARHGDIB, ARHGEF16, ARHGEF17, ARHGEF28, ARID3A, ARID5B, ARL4C, ARL5B, ARMCX5, ARNT2, ARSJ, ASB8, ASTN1, ATE1, ATG16L2, ATG2B, ATOSA, ATOSB, ATP6V0A1, ATP6V1G2, AUNIP, AZIN2, B3GALNT2, B3GALT5, B4GALT6, BACH2, BATF2, BBC3, BCCIP, BCL7A, BCL7B, BEND3, BEST3, BHLHE41, BICD2, BICDL1, BIRC3, BLK, BMI1, BMP2, BMP4, BMPR2, BNIP3L, BPNT1, BSN, BTBD19, BTG2, BTN2A2, C11orf96, C12orf76, C18orf54, C19orf12, C1QTNF2, C1QTNF3, C1QTNF6, C1orf116, C2orf72, C4BPB, C9orf40, CA12, CA2, CABP7, CACNA2D1, CACNB4, CADM1, CADM3, CALCOCO1, CATSPERG, CBX5, CCDC138, CCDC148, CCDC184, CCDC191, CCDC86, CCL2, CCL24, CCN4, CCNB3, CCNJ, CCNJL, CD163L1, CD180, CDC50A, CDH13, CDH4, CDK15, CDK18, CDK19, CDR2L, CDSN, CENPU, CEP112, CEP170, CEP97, CHIC2, CHMP2B, CHRNA9, CLCN5, CLDN1, CLMB, CLSTN2, CMKLR2, CMTR2, CNTN1, CNTNAP1, CNTNAP2, COBL, COL13A1, COL4A4, COL8A1, COMMD2, COMMD8, CORO2B, CPA5, CPEB4, CPED1, CPNE8, CRACD, CREBL2, CREBRF, CRHR1, CRISPLD1, CRMP1, CSMD2, CSMD3, CTNNBIP1, CTSO, CXADR, CXCL8, CYFIP2, CYLD, CYP24A1, CYP26B1, CYP4F11, CYRIA, CYS1, DAAM2, DCAF12L2, DCBLD1, DCHS1, DCLK1, DDAH1, DDIT4, DENND11, DENND2C, DENND3, DENR, DESI2, DGKA, DHRS3, DIO2, DIPK2A, DNAAF9, DNAH1, DNM3, DOC2A, DOCK10, DOCK4, DOCK5, DOK5, DPYSL2, DRAXIN, DRD1, DSC2, DTX4, DUSP10, DYNC1I1, DYSF, EBF3, ECM2, EDN2, EFNB1, EGR1, EHD2, EHD3, EIF4E3, EIF5A2, ELAC2, ELL2, ELOVL5, ELOVL7, EML2, EMP2, ENPP1, ENPP4, ENPP5, EPHA4, EPHA5, EPS8L2, ERLIN2, ETNK2, EVI5L, F2RL2, F3, F8, FAM110C, FAM117B, FAM131B, FAM133A, FAM167A, FAM20C, FAM217B, FAM78B, FAS, FAT3, FAT4, FDX1, FHIP1A, FLG, FLG2, FLYWCH2, FNIP2, FOLR1, FOSL2, FOXRED2, FOXS1, FRMPD4, FRS2, FSAF1, FST, FURIN, FZD1, GABRA1, GALNT1, GALNT15, GALNT5, GALNT9, GAN, GAS7, GASK1B, GATC, GCH1, GCNT1, GDF11, GDF15, GFPT1, GHR, GIPC1, GJB3, GLCE, GLI3, GLS, GLUL, GMCL1, GNE, GNG12, GNPNAT1, GOPC, GPC4, GPD2, GPR137B, GPR180, GPR37, GPRC5A, GPRC5B, GRAMD1C, GRAMD2B, GRIP2, GRWD1, GTF2A1, GXYLT1, H2BC21, H2BC3, H6PD, HACD2, HADH, HAPLN1, HBP1, HCN1, HCN3, HECW1, HEG1, HEXD, HIVEP3, HKDC1, HMGA2, HNRNPAB, HOMER1, HOXA5, HOXC13, HRNR, HSD17B4, HSF4, HSPA1L, HSPB2, HUNK, HYAL1, IER5L, IFI44L, IFIT3, IFT54, IGDCC4, IGFBP5, IGFL2, IKBKE, IKZF2, IL17RD, IL24, IL6R, IL6ST, IL7R, INHBA, INKA2, INPP5D, INSIG1, INSYN2B, IRF8, IRS1, ISM1, ISM2, ITGA7, ITGAM, ITGB2, ITGB4, ITM2C, ITPR2, ITPRID1, JAG1, JAK1, JAZF1, JCAD, JUP, KANK3, KAZALD1, KCNA1, KCNA2, KCNIP1, KCNJ2, KCNK1, KCNQ3, KCTD12, KDM5B, KIF17, KIF27, KIFAP3, KIRREL3, KISS1, KITLG, KLF10, KLF11, KLF2, KLHDC7A, KLHL15, KLHL24, KLHL30, KMT5C, KPNA5, KRABD5, KRT34, KRT5, LAMA5, LAMTOR3, LARS2, LCOR, LCTL, LGALS3, LGR4, LIMS2, LIN7C, LLGL2, LOX, LPAR5, LRP11, LRP5, LRRN1, LRRN2, LSP1, LTBP1, LUM, LYAR, LZTS1, MAGEA3, MAGEE1, MAP1LC3C, MAP2, MAP2K6, MAP3K13, MAP3K8, MAP9, MAPRE1, MARCHF9, MATN2, MBNL1, MBNL2, MCF2L, MDH1, MED28, MEGF6, MELK, MEX3A, MFAP5, MFSD2A, MFSD6, MGAT3, MGLL, MICAL1, MIS12, MKX, MLYCD, MMP15, MMP19, MN1, MOB3B, MOCS1, MRPL18, MSLN, MSMO1, MT1X, MTUS1, MUC15, MXD4, MYADM, MYH15, MYO3A, MYO7A, MYOF, MYORG, N4BP3, NAA25, NACC2, NADSYN1, NAF1, NAP1L3, NARS2, NAT10, NATD1, NCAM2, NDEL1, NDUFC1, NECTIN4, NEDD9, NEK7, NEK8, NELL2, NETO1, NFATC2, NFIA, NHEJ1, NHSL2, NIPAL3, NKIRAS1, NKX3-2, NLGN1, NLRP1, NLRP3, NMB, NMNAT2, NOD1, NOX4, NOXA1, NOXO1, NPL, NPPB, NPY4R, NR4A1, NRG3, NRP1, NTN4, NTNG1, NUDT15, NUDT16L1, NUFIP1, NUP210, NUP50, NXT2, OLFM1, OLIG2, OSBPL3, PALM2AKAP2, PAPLN, PAQR8, PARD6G, PARVA, PBLD, PC, PCDH7, PCDH9, PCDHA12, PCDHA13, PCDHA4, PCDHAC2, PCDHB2, PCDHB6, PCDHGB5, PCMTD2, PDCD2L, PDCD4, PDCL3, PDE9A, PDGFRA, PDK1, PDLIM1, PDZD2, PEG10, PERP, PEX19, PGPEP1, PHACTR3, PHLDA1, PIDD1, PIGV, PIK3CB, PIK3IP1, PIP4K2A, PIP4P2, PITRM1, PJA2, PKD1L2, PLA2G4C, PLA2G6, PLAGL1, PLAGL2, PLAT, PLAU, PLCB1, PLCB2, PLCXD2, PLD1, PLD5, PLEKHA2, PLEKHA7, PLEKHA8, PLEKHG4B, PLEKHH1, PLEKHM2, PLK3, PLPP3, PLSCR4, PLXNA2, PNMA2, PNRC1, POGLUT1, POGLUT3, POLDIP2, POLE3, POMGNT1, POR, POU2F2, PPARA, PPFIA1, PPFIA4, PPM1K, PPP2R2A, PPP2R2B, PPP2R2C, PRDM1, PRDM8, PRICKLE1, PRICKLE4, PRKACB, PRKCA, PRKCE, PRKD1, PROX1, PRRG1, PRTG, PRUNE2, PSAPL1, PSKH1, PTBP1, PTCH1, PTER, PTK2B, PTP4A3, PTPN21, PTPRJ, PTPRU, PXN, PYGO1, PYROXD2, RAB11FIP2, RAB33B, RAB36, RAB8B, RAB9B, RAD21, RAET1E, RAP1B, RAP2A, RAPGEF3, RAPGEF5, RAPH1, RASGRP4, RASL11B, RASSF3, RASSF5, RASSF8, RBBP4, RBM24, RBPJ, RCAN1, RDH10, REEP1, REV3L, RGL1, RGMA, RGS14, RGS4, RGS9, RHPN1, RIGI, RILPL2, RIMBP2, RMDN2, RMND5A, RNASE4, RNF144B, RNF150, RNF152, RNF207, RNF6, ROR1, RP2, RPE, RPEL1, RPRD1A, RPS6KA2, RPS6KB1, RRAGD, RRAS2, RSBN1, RSPRY1, RTN4, RTN4R, RUBCN, S1PR3, SAA1, SACK1H, SAMD10, SAMD12, SAMD9L, SBK1, SCEL, SCN2A, SCN2B, SCN3A, SCN4B, SCRN3, SDC3, SDE2, SDHAF2, SDHAF3, SEC23B, SEC31B, SEMA3A, SEMA3B, SEMA3D, SEMA3E, SEMA3F, SEMA3G, SEMA6A, SEMA7A, SEPTIN8, SERINC3, SERPINA3, SERPINB1, SERPINB5, SESN2, SESN3, SETBP1, SETD7, SFRP1, SFRP4, SFT2D2, SGSH, SH3PXD2A, SHC2, SHISAL1, SHLD2, SHOX2, SHPK, SHROOM3, SIK1, SIRT1, SKP2, SLC16A9, SLC17A5, SLC19A2, SLC1A4, SLC22A15, SLC25A27, SLC25A45, SLC29A3, SLC2A13, SLC30A1, SLC33A1, SLC35A1, SLC35B4, SLC37A1, SLC38A1, SLC39A10, SLC39A14, SLC39A9, SLC44A5, SLC45A3, SLC48A1, SLC52A1, SLC67A1, SLC6A15, SLC6A8, SLCO1B3, SLFN5, SLIT2, SMAD5, SMAD6, SMIM10, SMIM13, SMN2, SMPDL3B, SNAI2, SNRPA1, SNTB1, SNX29, SOCS7, SORL1, SOX9, SP110, SP140, SP8, SPHK1, SPOCD1, SPTB, SPTLC1, SPTLC2, SPTLC3, ST3GAL3, STAT5A, STC1, STEAP1, STING1, STK10, STK17B, STK3, STK32B, STK38L, STRADB, STS, STX11, STX6, STYX, SULF2, SUSD6, SVIP, SWAP70, SYBU, SYN2, SYNC, SYNDIG1, SYNE2, SYNE3, SYNGR1, SYPL2, SYT12, SYT17, SYTL1, SYTL3, TACO1, TAF5, TAFA2, TAFA5, TAL1, TANC1, TBC1D19, TBX3, TCIM, TCN2, TENM4, TENT5A, TENT5C, TEP1, TFRC, TGFB2, TGFB3, TGFBI, TGM1, THBS3, THEM6, THNSL2, THSD7B, TIMM21, TLCD4, TLNRD1, TLR3, TMC5, TMED7, TMEM126A, TMEM139, TMEM150A, TMEM170B, TMEM200C, TMEM229B, TMEM255A, TMEM47, TMEM63C, TMEM71, TMOD1, TMPRSS3, TMTC2, TMTC3, TNFAIP2, TNFAIP3, TNFRSF14, TNFSF15, TNIK, TNNT2, TNRC6C, TNS3, TNS4, TOMM34, TOR1B, TP53INP1, TPST2, TRAF1, TRANK1, TRAPPC6B, TRIM2, TRIM29, TRIM58, TRIM66, TRIM69, TRIML2, TRIQK, TRMT2B, TRPC3, TSC22D3, TSHZ1, TSLIG3C, TSPAN11, TSPAN9, TSPEAR, TSPYL5, TTC38, TTC9, TVP23B, TXNIP, UAP1L1, UBE2E2, UBE2G1, UBE2M, UBE2N, UGDH, UMAD1, UNC5B, UNC5C, UNKL, USP43, VAMP1, VAMP5, VAT1L, VEGFC, VGLL2, VGLL4, VMA21, VWA5B2, WASF3, WFS1, WIPI1, WNT5B, WNT6, WT1, WWTR1, XIAP, XKR4, XKR5, YAP1, YPEL2, YPEL3, YWHAG, ZBED2, ZDHHC3, ZFHX3, ZFP30, ZFP91, ZHX1, ZMYND11, ZNF234, ZNF28, ZNF280C, ZNF362, ZNF365, ZNF367, ZNF385A, ZNF436, ZNF439, ZNF442, ZNF443, ZNF512B, ZNF69, ZNF704, ZNF77, ZNF792, ZSWIM4
Column: cddis2017345x4.xlsx-siRAD21_24h-gene_symbol
Caption: Click here for additional data file

Genes (1664): AAK1, ABCA1, ABCA3, ABCB1, ABCC3, ABCC5, ABCD1, ABCG1, ABCG2, ABHD5, ABHD8, ABI2, ABLIM3, ABR, ACADM, ACBD7, ACER2, ACHE, ACKR3, ACSF2, ACSL1, ACTA2, ACVR1, ADAM12, ADAM22, ADAMTS15, ADAMTS16, ADAMTS6, ADAMTS8, ADAMTS9, ADARB1, ADAT1, ADCK1, ADCYAP1R1, ADGRB1, ADGRG1, ADGRG6, ADGRL3, ADGRL4, ADORA1, ADPGK, AFAP1L1, AFF2, AFF3, AFF4, AGAP2, AGK, AGL, AGO4, AHCYL2, AHI1, AHNAK2, AHRR, AIDA, AIF1L, AK4, AK5, AKAP1, AKAP5, ALDOC, ALG2, ALKBH8, ALOX12B, ALOX5, ALOXE3, ALS2CL, AMIGO2, AMOT, AMZ2, ANGEL2, ANKFY1, ANKH, ANKRD13A, ANKRD34A, ANKRD34B, ANKRD42, ANKRD46, ANKRD6, ANKS6, ANOS1, ANTXR2, AP1S3, APBA1, APH1B, APLN, APOBEC3F, APOLD1, AR, ARB2A, ARC, ARFGEF3, ARHGAP19, ARHGAP20, ARHGAP22, ARHGAP29, ARHGAP31, ARHGAP6, ARHGEF40, ARID5B, ARK2C, ARL4C, ARL5B, ARMC5, ARMCX5, ARRB1, ARRDC2, ARRDC3, ARRDC4, ASB13, ASB8, ASB9, ASPNAT, ASPRV1, ATE1, ATF3, ATF7IP2, ATG10, ATL1, ATOH8, ATP1A3, ATP2B4, ATP6V1E2, ATP8A1, ATP8A2, ATP8B4, AVPI1, AZIN2, B3GALT1, B3GALT5, B3GNT3, B4GALT7, BACH2, BAG1, BAMBI, BATF3, BAZ2B, BBC3, BBOF1, BCAR3, BCAS3, BCL7A, BCL7B, BDH1, BDNF, BEND7, BICD2, BICDL1, BIRC3, BLK, BMAL2, BMF, BMI1, BMP2, BMP4, BMP6, BNC2, BNIP3L, BOC, BORCS8, BPIFB4, BPNT1, BRWD3, BTG2, C10orf95, C12orf76, C14orf132, C16orf46, C18orf54, C19orf12, C1R, C1orf56, C2CD2, C2orf72, C3orf70, C4orf36, C6orf118, C8orf48, C9orf40, CA11, CA12, CA2, CA8, CABP7, CACNA1G, CACNA2D1, CACNB4, CACNG7, CACTIN, CADM1, CALCOCO1, CALHM2, CALHM5, CALN1, CAMK2D, CAMK2N1, CAMKK2, CAMKMT, CAMKV, CAPN5, CAPSL, CARD11, CASD1, CASKIN1, CASTOR1, CASZ1, CATSPERQ, CBLB, CBLN3, CBX5, CC2D2A, CCBE1, CCDC136, CCDC184, CCDC186, CCDC3, CCDC69, CCDC78, CCDC85A, CCDC9B, CCIN, CCN2, CCNB3, CCND2, CCNG2, CCNJ, CCNO, CCNYL1, CD109, CD1D, CD22, CD247, CD274, CD37, CD68, CD83, CDC50A, CDH10, CDH11, CDH12, CDH22, CDH6, CDIN1, CDK18, CDKL1, CDKN2B, CDS2, CDSN, CDX2, CDYL2, CEBPD, CECR2, CENPP, CENPU, CEP170, CEP19, CEP70, CERS1, CES2, CFAP263, CFAP45, CGB8, CGREF1, CHEK2, CHMP2B, CHN1, CHPT1, CHRD, CHRDL1, CHRM4, CHRNA9, CHST1, CISH, CKMT1B, CLBA1, CLCF1, CLCN2, CLCN5, CLDN1, CLDN4, CLGN, CLIP2, CLIP3, CLMB, CLMN, CLYBL, CMBL, CNEP1R1, CNIH3, CNKSR2, CNNM3, CNTN1, CNTN3, CNTNAP1, CNTNAP2, COBL, COBLL1, COG6, COL11A1, COL13A1, COL1A1, COL22A1, COL5A1, COL5A2, COL6A3, COLGALT2, COMMD2, COMMD8, CORO1A, CORO2B, COX10, CPED1, CPLX1, CPNE8, CPS1, CR2, CRACD, CRACDL, CRACR2A, CREB3L1, CREBL2, CRISPLD1, CRMP1, CRYBG2, CSF1, CSMD2, CSMD3, CSPG5, CSRP3, CTH, CTNND1, CTPS2, CTRL, CUL1, CUX1, CXADR, CXCL14, CXCL3, CXCL8, CYLD, CYP24A1, CYP27C1, CYP2U1, CYRIA, CYS1, CYYR1, D2HGDH, DAAM1, DAB2, DCAF4L1, DCBLD1, DCC, DCLK1, DCLK2, DCP2, DDAH1, DDAH2, DDHD1, DDIT4, DDN, DDR2, DDX28, DDX60, DDX60L, DECR2, DENND11, DENND2C, DENND5B, DENR, DEPDC7, DEPP1, DESI1, DESI2, DGAT2, DGKA, DGKE, DGKI, DHRS13, DHRS3, DIAPH2, DIO2, DIP2A, DLC1, DLEU7, DLG2, DLGAP1, DLGAP4, DMRT1, DMRTA1, DMXL1, DNAAF3, DNAH1, DNAH5, DNAJA4, DNAJB2, DNAJC28, DNAJC6, DNASE2, DNHD1, DNM3, DNMT3B, DOC2A, DOCK2, DOCK4, DOCK9, DPYD, DPYSL5, DRAM1, DRD1, DSC2, DTWD1, DTX1, DTX4, DUS2, DUSP10, DUSP15, DUSP19, DUSP2, DUSP9, DYNC1I1, DYNC2H1, E2F2, EBF1, EBF3, ECE2, ECHDC3, ECM1, ECM2, EDA, EDN1, EDN2, EDNRA, EEF2K, EEIG1, EFNA2, EFNA5, EFNB1, EFNB3, EFR3B, EGF, EGR1, EHD2, EIF5A2, ELFN1, ELL2, ELOVL5, ELOVL6, ELOVL7, EMID1, EML2, EMP1, EMP2, ENKD1, ENOX1, ENPP1, ENPP4, ENPP5, ENTPD5, EPAS1, EPB41L5, EPCAM, EPG5, EPHA10, EPHA4, EPHA5, EPHA8, EPHB2, EPHB3, EPHX2, ERBIN, ERG, ERICH1, ERLIN2, ERVMER34-1, ESPNL, ESRRB, ETNK2, ETV3, ETV6, EVI2A, EXPH5, EYA1, F2RL2, F3, FAHD2B, FAM114A1, FAM117A, FAM120A, FAM124A, FAM133A, FAM13C, FAM149A, FAM167A, FAM171A2, FAM184A, FAM185A, FAM186B, FAM216A, FAM241A, FAM53B, FAM81A, FAM86B1, FAP, FAS, FAT3, FBXL17, FBXL20, FBXL3, FBXL4, FBXL7, FBXO31, FBXO32, FBXO41, FBXW9, FCGRT, FERMT1, FERMT2, FERRY3, FEZ1, FGF1, FGFR2, FGFRL1, FHIP1A, FHOD3, FLG, FLG2, FLRT3, FLVCR2, FLYWCH2, FMNL1, FNBP1, FNBP1L, FNDC3A, FNDC5, FNIP2, FOS, FOSL2, FOXN3, FOXRED2, FOXS1, FPGT, FRAT2, FRMD5, FRMPD4, FRS2, FST, FURIN, FXYD6, FYCO1, FZD2, FZD4, FZD5, FZD8, G0S2, GABRA2, GABRA5, GABRB2, GADD45B, GALNT1, GALNT15, GALNT18, GALNT6, GAP43, GARNL3, GAS7, GASK1B, GATC, GBP2, GBP3, GCDH, GCH1, GCNA, GCNT1, GDAP2, GDF11, GDF15, GEM, GFOD1, GFPT1, GFPT2, GHR, GID4, GIPC1, GJA1, GJB3, GJC2, GLCCI1, GLCE, GLIPR2, GLMP, GLRB, GLT1D1, GLYATL1, GMCL1, GMDS, GMFB, GNAQ, GNG12, GOLGA8A, GPC2, GPD1L, GPD2, GPER1, GPR137C, GPR153, GPR157, GPR161, GPR162, GPR173, GPR180, GPR27, GPR37, GPR45, GPRC5A, GPRC5B, GRAMD1C, GRB14, GREB1, GREB1L, GRHL1, GRHL3, GRIA4, GRID2, GRIP2, GSDMB, GSN, GYG1, GYG2, H2BC21, H2BC3, HACD2, HAGHL, HAPLN1, HCN1, HEBP1, HECW1, HELZ2, HEPH, HERC6, HES1, HES6, HES7, HEXD, HHAT, HK2, HMCN1, HMGA2, HOOK3, HOXA3, HOXB13, HOXB3, HOXC11, HOXC13, HOXC6, HOXC9, HOXD11, HR, HRNR, HSD17B14, HSD17B3, HSD17B7, HTATIP2, HTR1D, HTR2A, HTR3A, HUNK, HYAL3, HYDIN, ICOSLG, IER5L, IFI44, IFI44L, IFIT2, IFT54, IFT70A, IGDCC3, IGDCC4, IGF2BP3, IGFBP5, IGFBP7, IGHMBP2, IGSF9, IL11, IL17RC, IL18BP, IL18R1, IL22RA1, IL24, IL2RB, IL6ST, IMMP2L, IMPDH1, INAVA, INHBA, INKA2, INPP5D, INSIG1, INSYN1, INSYN2B, IP6K3, IRS1, ISM2, ITGAM, ITGB3, ITGB8, ITM2C, ITPR1, ITPRIPL2, JAG1, JAKMIP1, JARID2, JAZF1, JCAD, JMY, JPH3, KALRN, KANK3, KAZALD1, KAZN, KBTBD6, KCNA1, KCNA2, KCNA3, KCNA6, KCNAB2, KCNB1, KCNC3, KCNC4, KCNG3, KCNH1, KCNJ11, KCNJ8, KCNK1, KCNMA1, KCNQ2, KCNQ5, KCTD8, KDM1B, KDM2B, KDM5B, KHK, KIAA0040, KIAA1549L, KIAA1755, KIF16B, KIF1A, KIF27, KIF5A, KIF9, KIFAP3, KITLG, KLF10, KLF11, KLF12, KLF15, KLF2, KLHDC7A, KLHDC8A, KLHL21, KLHL26, KLHL29, KLHL30, KLHL31, KLHL4, KLHL7, KLRG1, KMT5B, KPNA5, KRABD2, KRT14, KRT16, L1CAM, L3HYPDH, LAMC3, LARGE2, LARS2, LAT, LBH, LCOR, LCTL, LDLRAD4, LEF1, LGALS3, LGI2, LGR4, LHX1, LIF, LIN28B, LIN7A, LIN7C, LINGO1, LINGO2, LIPH, LITAF, LMBR1L, LMCD1, LMO7, LOXL2, LPAR5, LPL, LPXN, LRATD2, LRFN1, LRIG1, LRP8, LRRC15, LRRC17, LRRC45, LRRC4B, LRRC8D, LRRK1, LRRK2, LRRN3, LRRN4, LRSAM1, LTBP1, LTBP2, LUM, LURAP1L, LYPD1, MACIR, MACROD1, MACROH2A2, MAF, MAGEE1, MAML2, MAMLD1, MAP2K6, MAP3K13, MAP3K5, MAP3K8, MAPRE2, MARCHF4, MARS2, MATK, MATN2, MATN3, MAVS, MBD5, MBLAC2, MBNL1, MBNL2, MCAT, MCIDAS, MCOLN2, MCTP2, MDN1, MED21, MED28, MEGF11, MEGF9, MELK, METTL8, MEX3A, MEX3D, MFSD1, MGAM, MGAT3, MGAT5B, MICAL2, MID1, MID1IP1, MIGA1, MIPEP, MITF, MKKS, MKX, MLC1, MLKL, MMP14, MMP17, MMP19, MMP2, MMP3, MN1, MNT, MOB3B, MON1A, MOV10L1, MRO, MRPS25, MRTFA, MSRB2, MSTO1, MTARC1, MTCL3, MTURN, MUS81, MVP, MXI1, MYB, MYC, MYO7B, MYOCD, MYOM3, N4BP3, NACC2, NADSYN1, NALF1, NAP1L3, NARS2, NAT16, NBEAL2, NBPF10, NCAM2, NCF2, NCOA1, NCOA3, NCOA6, NCR3LG1, NDEL1, NDUFC1, NECTIN1, NECTIN4, NEDD9, NEK3, NEK8, NELL2, NETO1, NEU1, NFASC, NFATC2, NFIA, NFKB2, NGFR, NIPAL4, NIPSNAP3B, NKD2, NKX3-1, NKX3-2, NLGN1, NLGN2, NLRC5, NLRP5, NOS2, NOTUM, NPDC1, NPPB, NPRL2, NPTXR, NR0B1, NR1D1, NR1I2, NR3C2, NR4A1, NR4A2, NR4A3, NR6A1, NRG1, NRP1, NSMF, NT5M, NTHL1, NTN1, NTRK2, NUB1, NUDT19, NUDT8, NUMB, NUP210, NUP50, NXT2, OASL, OGDHL, OLFML2A, OLIG2, OPRL1, OR4M2, OR51B5, ORAI3, OSBP2, OSBPL1A, OSBPL3, OTOGL, OTUB2, OTUD4, OXCT1, OXGR1, PABPC1L, PABPC4L, PACSIN2, PAK2, PAK3, PALD1, PALM, PALM2AKAP2, PANK1, PARD6G, PARP9, PBLD, PBX1, PBX3, PBXIP1, PCDH17, PCDH7, PCDH9, PCDHA12, PCDHB12, PCDHB13, PCDHB14, PCDHB16, PCDHB2, PCDHB5, PCDHB8, PCDHGA10, PCDHGA4, PCDHGB1, PCDHGB2, PCDHGB5, PCID2, PCMTD2, PDCD1LG2, PDE10A, PDE1B, PDE1C, PDE3B, PDE4D, PDGFA, PDGFB, PDGFD, PDGFRB, PDIA5, PDK2, PDLIM1, PDP2, PDZRN3, PEG10, PEG3, PEX11A, PGAP4, PGM2L1, PHF11, PHKA1, PHLDA1, PHLDB2, PHLPP1, PIDD1, PIGL, PIK3CB, PIK3CD, PIM1, PINK1, PIP4K2A, PIP4K2B, PITPNC1, PITPNM3, PITRM1, PITX1, PKD1L1, PKDCC, PKP3, PLA2G4A, PLAG1, PLAGL2, PLCB1, PLCD1, PLCH1, PLCL2, PLEKHA2, PLEKHA4, PLEKHA7, PLEKHA8, PLEKHB2, PLEKHF2, PLEKHG1, PLEKHG2, PLEKHG5, PLEKHH2, PLEKHN1, PLK3, PLPP3, PLSCR4, PLXDC2, PLXNA3, PLXNA4, PLXNB3, PMEPA1, PNKD, PNPLA8, PODNL1, PODXL2, POFUT1, POGLUT1, POGLUT3, POLG2, POLR3G, POMGNT1, PPARA, PPARGC1B, PPFIA1, PPFIA2, PPL, PPM1J, PPM1K, PPP1R14C, PPP1R16B, PPP2R2B, PPP2R5B, PRDM1, PREP, PREX2, PRICKLE1, PRICKLE2, PRKACA, PRKACB, PRKAR1B, PRKCA, PRKCE, PRKG2, PRLR, PRNP, PRODH, PROSER1, PRR5, PRRG1, PRRT4, PRSS35, PRUNE2, PSAPL1, PSD4, PSMG1, PTER, PTGFR, PTGIS, PTGS1, PTN, PTPN13, PTPN7, PTPN9, PTPRJ, PTPRN2, PTPRU, PURG, PVRIG, PXDC1, PXK, PXMP4, PXN, QDPR, QRFPR, RAB20, RAB33B, RAB38, RAB39B, RAB3A, RAB3B, RAB40B, RAB6A, RAB8B, RABGGTA, RAD21, RADIL, RALGDS, RAP2A, RAPGEF5, RASD2, RASGRF2, RASGRP1, RASGRP2, RASGRP4, RASSF4, RBFOX1, RBFOX3, RBM24, RBMS3, RBPJ, RCAN1, RCAN2, RDH10, REEP2, RELB, RELL2, REP15, RETSAT, REV3L, RFK, RFX7, RGL1, RGMA, RGS14, RGS16, RGS17, RGS2, RGS20, RGS4, RGS9, RGS9BP, RHBDF2, RHOU, RHPN1, RIMBP2, RINL, RMND5A, RNASET2, RNF135, RNF149, RNF150, RNF180, RNF182, RNF24, RNF6, ROR1, RPGR, RPIA, RPRML, RPS6KB1, RRAGC, RRAGD, RRAS2, RRP12, RSBN1, RSPRY1, RTKN2, RTN1, RTN2, RTN4, RTN4R, RTN4RL1, RUFY3, RUNX2, RUNX3, RWDD2B, RYR1, S1PR1, S1PR3, SAA1, SACK1H, SALL4, SAMD10, SAMD11, SAMD8, SAMD9L, SANBR, SAT2, SATB1, SCARB1, SCARF2, SCEL, SCG2, SCG5, SCIN, SCML1, SCML2, SCN2A, SCN4A, SCN4B, SCRN3, SDE2, SDHAF2, SDHAF3, SDK1, SDK2, SEC23B, SEC24A, SEC31A, SEC31B, SEC61A2, SEMA3A, SEMA3C, SEMA3E, SEMA3G, SEMA4F, SEMA7A, SENP7, SERINC2, SERINC5, SERPINA3, SERPINB8, SERPINE1, SERPING1, SESN1, SESN2, SETDB2, SEZ6L2, SFRP4, SFT2D2, SFXN5, SH2B2, SH2D5, SH3BGRL2, SH3BP2, SH3GL3, SH3PXD2A, SHANK1, SHC2, SHFL, SHISA4, SHISA9, SHISAL1, SHOC1, SHPK, SHROOM1, SHROOM3, SIDT2, SIM2, SIPA1L3, SIX2, SKIL, SKP2, SLC12A8, SLC13A3, SLC16A10, SLC16A2, SLC16A8, SLC19A2, SLC1A1, SLC1A3, SLC1A6, SLC22A4, SLC23A2, SLC25A15, SLC25A19, SLC25A24, SLC25A33, SLC25A43, SLC25A45, SLC26A2, SLC27A2, SLC27A5, SLC29A1, SLC29A2, SLC29A3, SLC2A12, SLC2A4, SLC2A6, SLC31A2, SLC33A1, SLC35B4, SLC39A10, SLC39A4, SLC39A6, SLC39A9, SLC41A2, SLC43A2, SLC44A3, SLC46A3, SLC52A1, SLC5A3, SLC5A4, SLC66A1, SLC6A11, SLC6A15, SLC6A16, SLC7A2, SLC7A8, SLC8A2, SLC9A6, SLC9B2, SLCO2A1, SLCO4A1, SLCO5A1, SLIT1, SLIT2, SLIT3, SLITRK4, SLITRK6, SMAD5, SMAD6, SMARCA1, SMC1A, SMIM10, SMIM14, SMN2, SMPD1, SMPDL3B, SNAI2, SNAP23, SNAPC1, SNPH, SNRPA1, SNX21, SOCS7, SORD, SORL1, SOX2, SOX5, SOX9, SPATA13, SPEG, SPHK1, SPIRE1, SPOCD1, SPOCK1, SPRED3, SPTBN5, SPTSSA, SQOR, SRC, SRGAP3, SRRM3, SSC4D, ST3GAL1, ST3GAL4, STARD13, STARD5, STARD9, STAT3, STC1, STEAP1, STING1, STK10, STK3, STK31, STOM, STRA6, STS, STX11, STXBP1, SUGCT, SULF2, SUSD6, SVIP, SWAP70, SYBU, SYNDIG1, SYNE3, SYNGR1, SYNGR2, SYNPO, SYPL2, SYT11, SYT12, SYT7, SYTL2, SYTL5, TAF4B, TAFA2, TAFA5, TANC1, TARBP1, TBC1D2, TBC1D30, TBC1D8, TBX15, TBX3, TCEA3, TCEAL2, TDRD7, TEAD2, TENM2, TENM4, TENT5A, TENT5C, TERT, TESC, TFAP4, TFE3, TFEC, TFR2, TFRC, TGFA, TGFB1I1, TGFB2, TGFBI, TGM1, TGM2, THEM4, THEM6, THSD7B, TIAM2, TIGD4, TIPARP, TIPE1, TLCD2, TLCD4, TLL1, TLN2, TLNRD1, TLR1, TLX2, TMCC2, TMED7, TMEM100, TMEM106B, TMEM121B, TMEM150A, TMEM158, TMEM161A, TMEM184A, TMEM187, TMEM200A, TMEM200C, TMEM201, TMEM205, TMEM229B, TMEM231, TMEM255A, TMEM255B, TMEM33, TMEM38A, TMEM38B, TMEM52, TMEM52B, TMEM63C, TMEM87B, TMEM91, TMEM92, TMOD2, TMTC3, TNC, TNFAIP3, TNFAIP6, TNFRSF8, TNIK, TNNT2, TNPO1, TOMM40L, TOR1B, TOX, TOX3, TP53INP1, TPM1, TRAF1, TRIB1, TRIB3, TRIL, TRIM14, TRIM29, TRIM36, TRIM47, TRIM69, TRIQK, TRPA1, TSC22D3, TSHZ1, TSHZ3, TSLIG3C, TSPAN10, TSPAN11, TSPAN2, TSPAN31, TSPAN5, TSPAN7, TSPEAR, TSPYL5, TTC38, TTC8, TTLL11, TTLL12, TTLL2, TTLL7, TTYH1, TTYH2, TTYH3, TUFT1, TVP23B, TWIST2, TXLNB, TXNDC16, TXNIP, TXNRD3, TYSND1, TYW1B, UACA, UAP1L1, UBALD1, UBE2G1, UBE2H, UGDH, UMAD1, UNC13D, UNC5B, UNC5C, UNC5D, USP36, USP37, USP51, VAMP1, VAMP8, VASH2, VCAN, VEGFA, VEGFC, VGLL2, VMA21, VPS18, VPS54, VSIG10L, VSTM1, VWA5A, VWA5B2, WDFY1, WDR36, WDR81, WDTC1, WFS1, WIPF1, WNK2, WNT10B, WNT3, WNT5A, WNT5B, WNT7B, WSCD1, WWTR1, XDH, XK, XKR4, XKR5, XYLT1, YPEL1, YPEL2, YPEL5, ZBED2, ZBTB26, ZBTB32, ZBTB46, ZBTB7A, ZC3H12C, ZC3H8, ZCCHC24, ZDHHC23, ZDHHC9, ZER1, ZFP30, ZFP36L1, ZFP69B, ZFYVE1, ZHX2, ZMIZ1, ZMPSTE24, ZMYM5, ZMYND11, ZNF112, ZNF185, ZNF217, ZNF221, ZNF225, ZNF230, ZNF234, ZNF235, ZNF239, ZNF28, ZNF280C, ZNF30, ZNF324B, ZNF34, ZNF365, ZNF367, ZNF385A, ZNF446, ZNF449, ZNF45, ZNF467, ZNF468, ZNF470, ZNF485, ZNF503, ZNF512B, ZNF521, ZNF550, ZNF584, ZNF607, ZNF608, ZNF692, ZNF70, ZNF704, ZNF75D, ZNF77, ZNF813, ZNF835, ZNF844, ZNF860, ZSCAN2, ZSCAN26
Column: cddis2017345x4.xlsx-siRAD21_OHT_24h-gene_symbol
Caption: Click here for additional data file

Paper: PMC5550886 (part 2 of 3)
